Gene lists read by software from the paper's tables and supplementary files (Rummagene). Names were converted to human gene symbols, whatever the organism studied; row order is not kept.

Genes (32): CCR7 CCR8 CD2 CD3E CD68 CD79A CD8B CTLA4 GZMB HLA-DPA1 HLA-DQB1 HLA-DRA IL10 IL13 IL17A IL21 IRF5 KIR2DL3 KIR2DL4 KIR2DS4 KIR3DL1 KIR3DL2 KIR3DL3 LAG3 MS4A4A STAT1 STAT4 STAT5A STAT5B STAT6 STIM1 VSIG4
Column: medi-102-e33662.nxml--Description
Caption: STAT2 in KIRC patients was evaluated using cBioportal. In total, 66 out of the 5**3**  The type and frequency of STAT2 neighbor gene alterations in KIRC (cBioPortal)AKT1AKT2EGFREGR1ERBB3GAB3IFNAR1IFNAR2IFNB1IL27RAIL6STIRF3JAK1STAT2LCKMAPK1MAPK15MAPK3MRASNF1PIK3C2BPIK3C3PIK3CAPIK3CBPIK3CDPLCG1PRKCDPRKCEPRKCHPRKCIPRKCQPRKD1PRKD2PTPN1PTPN11PTPN6RASA1RRASRRAS2SHAC1STAT1STAT5BTYK2

Genes (42): AKT1 AKT2 EGFR EGR1 ERBB3 GAB3 IFNAR1 IFNAR2 IFNB1 IL27RA IL6ST IRF3 JAK1 LCK MAPK1 MAPK15 MAPK3 MRAS NF1 PIK3C2B PIK3C3 PIK3CA PIK3CB PIK3CD PLCG1 PRKCD PRKCE PRKCH PRKCI PRKCQ PRKD1 PRKD2 PTPN1 PTPN11 PTPN6 RASA1 RRAS RRAS2 STAT1 STAT2 STAT5B TYK2
Column: medi-102-e33662.nxml--Gene_symbol

Paper: PMC10146042
